Paper: PMC3026853
Source: Rummagene, which extracts columns of genes from supplementary tables. Genes are given as human symbols even where the study used another organism, and not in the table's order.

Column: v1.xml-Table_1-Marker
Genes (10): MME, CD34, VCAM1, CD14, NT5E, THY1, MRPL58, PTPRC, ITGB1, ANPEP
